Gene lists read by software from the paper's tables and supplementary files (Rummagene). Names were converted to human gene symbols, whatever the organism studied; row order is not kept.

Genes (19): MT-ND4L MT-ND2 NR4A2 TNFSF15 MT-ATP6 MT-CO1 MT-ND5 MT-ND6 MT-ATP8 TF MT-CYB MT-CO3 MT-ND3 MT-CO2 TKT TG MT-ND1 TNFSF10 MT-ND4
Column: pgen.1005333.s008.xlsx-Sheet1-Gene
Caption: **S2 Dataset**  Detailed catalogue of somatic mutations identified across the 527 tumors considered in the study, including allele frequencies in DNA and RNA.The table includes 644 mutations identified using WGS, of which 616 where confirmed in RNA-seq.(XLSX)  Click here for additional data file

Paper: PMC4488357
